Paper: PMC10790589
Source: Rummagene, which extracts columns of genes from supplementary tables. Genes are given as human symbols even where the study used another organism, and not in the table's order.

Column: jir-17-211.nxml-Table_2-Unnamed_0
Genes (14): CCL2, CCL5, CXCL10, IL10, IL13, IL15, IL17A, IL2, IL4, IL5, IL6, IL7, IL9, VEGFA
